Paper: PMC12616023
Gene lists read by software from the paper's tables and supplementary files (Rummagene). Names were converted to human gene symbols, whatever the organism studied; row order is not kept.

Column: mmc1.pdf-3-Genes
Genes (10): CCR7, SP100, MT-ATP8, MT-ND4L, PTPRCAP, LDLRAP1, ANXA1, CDK6, APOO, FOXP1
